Paper: PMC5275769
Source: Rummagene, which extracts columns of genes from supplementary tables. Genes are given as human symbols even where the study used another organism, and not in the table's order.

Column: CAM4-6-67.nxml--Gene
Caption: this program to identify using DIANA‐TarBase v. 7.0 experimentally verified targeted mRNAs of the **1**  Neurotrophin signaling pathway targeted genes and expression level in Oral squamous cell carcinoma and normal tissue in TCGA samples. FDR is false discovery rateCAMK2DBRAFGSK3BNTRK2NFKB1SOS2RAPGEF1SH2B3NRASCRKLPIK3CBMAPK7MAP2K7SORT1PIK3R2BCL2MAP3K1NGFRAP1MAGED1ARHGDIBFASLGMAPK13RPS6KA5TP53PLCG1PIK3CDJUNPIK3R3TRAF6AKT1RPS6KA6PIK3R1IRS1CDC42PLCG2GAB1AKT3PIK3CAFOXO3SH2B1IRAK1ABL1ATF4MAP3K5
Genes (38): NFKB1, ABL1, FASLG, MAP2K7, SOS2, PIK3R2, JUN, ARHGDIB, PIK3CA, AKT3, CAMK2D, PIK3CB, PLCG2, IRS1, PIK3R3, TP53, BRAF, SH2B3, BEX3, AKT1, NRAS, TRAF6, RPS6KA5, RAPGEF1, CDC42, GSK3B, MAP3K1, ATF4, MAPK13, CRKL, IRAK1, FOXO3, MAP3K5, MAPK7, GAB1, SH2B1, PLCG1, MAGED1
